Paper: PMC8135079
Source: Rummagene, which extracts columns of genes from supplementary tables. Genes are given as human symbols even where the study used another organism, and not in the table's order.

Column: ACEL-20-e13355-s012.xlsx-Domains_repeats_and_regions-Gene
Caption: discounted. This left a total of 251 regions within 174 proteins in dermis (Table **S5**)  Tab S5  Click here for additional data file
Genes (267): LMNA, TNC, EIF1B, COL6A5, FN1, SLC12A2, TPR, CD36, EHD4, XRCC6, CD34, FLNA, KANK2, PDIA3, PKM, LAMA3, KRT5, SEPTIN7, C4B_2, PLIN4, COL1A1, HNRNPU, COL18A1, VDAC2, LTBP1, HSP90AA1, AHSG, COL15A1, HNRNPD, ASPN, PRPF19, RPSA, C5, ABI3BP, SFRP1, NID1, CFI, NDUFS8, LAMC2, MYL12A, UGDH, NUCLEOLIN, MAP4, MYH10, TPM1, CLIP1, CXCL12, SAMHD1, FLG, DNM2, C1QB, TYMP, RAD23B, DES, IQGAP2, KRT8, TARDBP, HLA-B, LRP1, HSPG2, PRELP, UBA1, PLG, TNXB, EPB41L2, VTN, GNB1, KRT14, CSRP1, ITGB4, MXRA5, CTNND1, COL12A1, COL7A1, COL6A6, ITIH3, S100A11, COL6A3, MRC2, PSAP, KRT18, SND1, HNRNPK, CDH1, RRBP1, COL3A1, C1QTNF9B, PLEC, SPTA1, MACF1, C9, HK1, SRPX, HSPA2, APOA4, CNOT12, VASN, FBLN1, C7, MYH14, LAMB1, ADD1, CP, LRG1, LAMA5, USO1, FLNB, ERLIN2, SUN2, C3, MYOF, ANK2, FBN1, ACADVL, ATP2A2, KRT77, CFHR1, DYNC1H1, ITIH4, HNRNPA3, FUBP1, PGK1, BGN, ITGB1, CACNG8, FASN, TPM2, DARS1, ILF3, CD248, IQGAP1, IGK, C1S, COL6A1, GSTO1, LMNB2, CALD1, MYH11, GALK1, PDIA6, LTBP4, SNRPD3, GRB2, TXNDC5, SLC25A5, HNRNPM, LAMC1, AOC3, HP1BP3, PLS3, ANXA2, CLTC, MYLK, HP, A2M, PTGFRN, LAMB3, COL28A1, MYH9, MYO1C, LTF, COL5A1, RNH1, CKMT1B, ITIH1, VDAC1, MRC1, ATP1A1, ACTN4, ACO2, MAOA, ALB, CILP, SRSF1, CMPK1, EEF1A1, KTN1, ANXA11, LCP1, NUCB1, DDOST, ANXA6, FLNC, GNB4, VWA1, SPTBN1, ANK1, HTRA1, CAST, F2, KRT75, ITIH2, FBLN2, ACTN1, EIF3L, ANPEP, EPRS1, CAVIN1, C4BPA, CD44, PPL, KRT33A, CD163, AGRN, SYNM, OGN, ITGA5, UTRN, TCHH, KHSRP, NUMA1, KLKB1, CCR5, SNTB2, VCAN, CALU, EPS15L1, COMP, CBX3, GGT5, DSP, CALML5, STIP1, HSPA8, KRT9, MAP1B, POSTN, LGALS1, C8A, JKAMP, ITGA6, EVPL, NID2, IGL, MMRN2, MT-CYB, GRHPR, HLA-DRB1, HARS1, EEF1D, FKBP9, EIF3I, KRT7, DDX1, COL6A2, HLA-C, JUP, ANXA5, VCL, TLN1, TLN2, SEPTIN9, EPPK1, GSTM3, SLPI, NDUFS1, MVP, PCOLCE, PGD, DHX15, SPTAN1, PML, GNAI2, USP5, COL14A1, CORO1C, PGAM1

Column: ACEL-20-e13355-s015.xlsx-Domains_repeats_and_regions-Gene
Caption: proteins in dermis (Table S5) and 235 regions within 146 proteins in epidermis (Table **S6**)  Tab S6  Click here for additional data file
Genes (220): ITGB4, EPPK1, MACROH2A1, KRT72, PA2G4, EEF1A1, SPTAN1, JKAMP, MYL6, NUCLEOLIN, KRT71, EVPL, DSC3, IQGAP1, HNRNPK, KRT1, C1S, MACROH2A2, CKMT1B, RANBP2, GPD2, NNT, EIF3B, IST1, FLNB, KRT5, CANX, IVL, SRSF7, ILF3, ANKRD35, ASPRV1, CTNND1, PDLIM2, EWSR1, KRT79, CD44, LMNA, CAPG, KRT16, APOE, GSTK1, EIF4G1, CKB, MYOF, HSPA2, PRKDC, CAST, HSPA8, ALOX12B, LGALS3, SND1, VDAC1, KRT78, DDX1, GNB4, C3, TRIM28, RO60, APOB, RPN1, SEPTIN7, SEPTIN2, SEPTIN10, STOM, PGAM1, HNRNPH1, VPS35, CLIP1, TOMM70, RPSA, DLAT, KRT85, ATP2A2, HSPA1A, ITPR3, PSMD4, GDA, HNRNPU, EEF1G, SMARCC2, ECM1, CAD, PCBP2, HMGB1, PSAP, PKP1, CDH1, DSP, MATR3, KRT83, TLN1, HP1BP3, LETMD1, XRCC6, VDAC2, FBLN1, S100A7, PDIA4, HSP90AB1, MT-CO2, HNRNPA1, ATP1A1, ABCE1, IMMT, KRT86, CSRP1, KRT2, HSP90AA1, EPRS1, PRKCSH, EIF4A1, HLA-B, TGFBI, TCHH, ITGB1, ARHGAP1, YBX3, ACADVL, CALR, GNB2, PKP3, COL17A1, PFKL, EIF3L, DSC1, CTNNB1, ALOXE3, SCEL, FLG, ANXA8L1, IGK, KLC3, SPTBN2, MYO1D, CTNNA1, TMEM43, KRT31, ANXA2, KRT38, LMNB2, FN1, KRT33B, EIF2S3, HIP1R, IDE, CPNE3, ASAH1, PLEC, GJA1, DSG3, CLTC, JUP, RNH1, HNRNPM, TUBB6, RPL7, S100A16, GNAI1, KTN1, GAPDH, FLG2, SYNE2, ITGA6, SEPTIN8, KRT10, GDPD3, PSMD2, DYNC1H1, EIF3A, FBL, PPP1R13L, ARPC1A, PPL, TMED10, KRT14, ACTN4, SPINK5, TOLLIP, VCL, SPTBN1, PABPC1, DDX17, GAN, HNRNPR, THRAP3, EEF1D, WAPL, MACF1, EML4, KRT6A, CNOT12, PTBP1, UBA1, KRT15, COL1A1, PDIA6, SH3GLB2, ABI1, HUWE1, ERLIN2, KRT27, NDUFS1, RPN2, KRT23, NUMA1, MYH14, TACSTD2, COPB2, ALB, GPLD1, GGA1, HK1, HLA-A, ESYT1, ANXA1, TARDBP, ITGA2, LEMD2, LMAN2
